Gene lists read by software from the paper's tables and supplementary files (Rummagene). Names were converted to human gene symbols, whatever the organism studied; row order is not kept.

Genes (5): CDKN2A KRAS TP53 ARID1A FBXW7
Column: cro-0011-0196.nxml--Gene
Caption: Two genes were mutated in both cases; actionable variants were identified in ARID**1**  Variants reported in both casesARID1ACDKN2AKRASFBXW7TP53

Paper: PMC5903146
